Paper: PMC13398728
Source: Rummagene, which extracts columns of genes from supplementary tables. Genes are given as human symbols even where the study used another organism, and not in the table's order.

Column: MOL2-9999-0-s001.xlsx-Dif_genes_KD1_vs_CTRL-Gene_Symbol; MOL2-20-2718-s005.xlsx-Dif_genes_KD1_vs_CTRL-Gene_Symbol
Genes (807): AARS1, ABCA2, ABCB11, ABCD1, ABHD14A, ACAD11, ACAT2, ACBD4, ACD, ACOX2, ACSM3, ACSS2, ADIRF, ADM, ADRM1, AGBL3, AGPAT2, AGTRAP, AHSG, AIP, AKR1B10, ALCAM, ALDH1A1, ALDOA, ALG12, ALK, ALKBH7, AMBRA1, ANAPC11, ANG, ANGPTL4, ANLN, ANO7, ANPEP, ANTKMT, ANXA2R, ANXA3, APOM, ARAP2, ARHGAP11B, ARHGAP28, ARHGDIA, ARHGEF17, ARMC12, ARMC9, ARPC5, ARVCF, ASNS, ASPM, ASPSCR1, ATF4, ATG4D, ATG7, ATN1, ATP2B4, ATP5F1D, AURKC, AWAT2, AZIN2, B3GAT3, B3GNT4, B3GNT7, B3GNT9, B9D2, BAAT, BANK1, BATF3, BAX, BBC3, BCAS4, BCL6, BDNF, BEGAIN, BNIP3, BOK, BOP1, BORCS6, BRAT1, BSCL2, BSG, BSN, BTBD16, BTBD19, BTBD2, C12orf57, C1GALT1C1L, C1R, C20orf204, C2orf81, C2orf92, C5AR1, CA9, CALR, CAMK2B, CAMSAP3, CAPG, CAPNS1, CARMIL2, CBS, CBX7, CC2D1A, CCDC106, CCDC124, CCDC15, CCDC157, CCDC159, CCDC18, CCDC61, CCDC71, CCDC78, CCNA2, CCNG2, CD226, CD320, CD79A, CD81, CD86, CDC25C, CDC42EP1, CDH1, CDK1, CDK10, CDK18, CDK2AP2, CDT1, CEACAM5, CELSR1, CENPE, CENPF, CEP131, CEP170B, CFAP263, CFAP45, CHAC1, CHID1, CHKB, CHLSN, CHPF, CHST11, CIAO2B, CIC, CIDEC, CKAP2, CKAP2L, CKB, CLCN1, CLDN3, CLDN4, CLDN7, CLDND2, CLPP, CLU, CLUH, CMAS, COL13A1, COL1A1, COL21A1, COL27A1, COL7A1, COMT, COMTD1, COPE, CORO1B, CORO7, COX8A, COXFA4L2, CPPED1, CPSF1, CRELD1, CRIP2, CROCC, CRTC1, CRYBG2, CSGALNACT1, CSRNP3, CST3, CTDSP1, CTSB, CTSD, CTU2, CTXN1, CYB5R3, CYC1, CYP1B1, CYP2D7, CYP2S1, DBNDD1, DBP, DCAF4L1, DCAF5, DCAKD, DCXR, DDAH2, DDIT3, DDIT4, DEF6, DEPDC1, DEPP1, DGCR6L, DLG2, DLG4, DLGAP5, DMGDH, DNAH1, DNAI7, DNAJB4, DNMT3A, DOCK6, DPM3, DPP7, DRAXIN, DTX2, DTX3, DUS3L, DVL2, E4F1, ECH1, ECM1, EEF1A2, EEF2, EGLN1, EIF4EBP1, ELFN1, ELOB, EML2, ENKD1, ENO2, ENPP3, ENTPD2, EPHA10, EPN1, EPOR, EPS8L2, ERF, EXOSC5, FAAH, FAAP100, FABP4, FADS3, FAM174C, FAM3A, FARSA, FBLIM1, FBXL15, FBXL19, FBXO2, FBXO44, FCGR2A, FCGR2C, FCGRT, FCHO1, FCSK, FDPS, FGFBP1, FGFBP3, FGFR4, FKBP8, FLYWCH1, FRS3, FSCN1, FURIN, FZD8, G2E3, G6PC3, G6PD, GADD45GIP1, GALK1, GAMT, GAPDH, GASK1B, GBP2, GBP3, GCLM, GCNA, GDF15, GIPR, GLI4, GLMP, GLRX2, GMIP, GNB2, GNG11, GPAA1, GPC1, GPC2, GPR137C, GPS1, GPSM1, GRINA, GRK6, GRN, GSTA4, GSTO2, H2BC11, HAP1, HAPLN1, HAS2, HDAC11, HERC3, HES4, HEXIM2, HEY1, HFE, HHLA2, HID1, HLA-C, HMGCS1, HMMR, HPS1, HSD17B13, HSD3B7, HSF4, HSH2D, HSPB1, HSPG2, HTD2, HTR2B, HYAL2, HYAL3, ID1, ID3, IDI1, IDUA, IFITM2, IFITM3, IFT27, IGSF9, IL17RC, IL17RE, IL1B, INAFM1, INCA1, INHBC, INPP5J, INTS1, IPCEF1, IRF2BP1, IRF7, ISG20, ISOC2, ISYNA1, ITGA2B, ITPK1, ITPKA, IZUMO4, JAK2, JDP2, JUNB, JUP, KCNC3, KCNF1, KCNJ6, KCTD11, KCTD17, KDR, KHK, KIF11, KIF14, KIF23, KIF4A, KLF2, KLHL17, KLHL41, KLHL5, KMT2D, KMT5C, KPNA2, KRT15, KRT19, LAMB2, LAMB3, LAMTOR2, LARGE2, LAT2, LBR, LCN12, LEAP2, LGALS1, LIF, LIMD2, LIN7B, LLGL2, LMAN2, LONP1, LPIN3, LRP1, LRP10, LRP5, LRWD1, LY6E, LYPD3, MAD2L2, MAMDC4, MAML2, MANSC4, MAP3K10, MAPK12, MAPK8IP2, MAPK8IP3, MAST1, MBD3, MCF2L2, MCM5, MCRIP1, MDK, MED15, MED16, MEF2B, MEF2C, METTL26, MFGE8, MGAT5, MGMT, MGP, MIB2, MICOS13, MIF4GD, MILR1, MKNK2, MLST8, MMP11, MMP13, MNMIP1, MOB2, MOB3A, MOXD1, MPG, MROH8, MRPL23, MRPL41, MSMP, MSTN, MUC1, MUC13, MUSK, MXD4, MYEOV, MYH15, MYRIP, MZT2B, NAA38, NAGS, NAT14, NCAPG, NDC80, NDOR1, NDRG1, NDUFA13, NDUFA3, NDUFB7, NECTIN2, NEK2, NEXN, NFKBIB, NFKBIL1, NHLRC1, NHS, NKAIN1, NLGN2, NME3, NPIPB2, NR1D1, NR1H3, NR4A1, NSUN5, NT5C, NT5M, NTHL1, NTS, NTSR1, NUBP2, NUDT15, NUDT18, NUPR1, ODR4, OLFM2, OPLAH, OR2T8, PACRG, PACSIN1, PACSIN3, PAGE1, PAPLN, PAQR4, PARD6A, PARP10, PC, PCDH1, PCDH15, PCDHA13, PCDHB2, PCK2, PCNX3, PCOLCE, PCSK4, PDE1C, PECAM1, PEMT, PER1, PEX11G, PEX39, PFKFB3, PFKFB4, PFKL, PFKP, PGLS, PHGDH, PHPT1, PI4K2B, PIDD1, PIGC, PINLYP, PKD1, PKDCC, PKIG, PKN1, PLA2G4A, PLCD1, PLD3, PLEC, PLIN4, PLOD1, PLTP, PLXNA1, PLXNA3, PLXNB3, PMEL, PNPLA2, PNPLA6, POLD1, POLD4, POLRMT, PPDPF, PPFIA4, PPIB, PPP1R13L, PPP1R1B, PRDM1, PRDX2, PRICKLE2, PRKCE, PRKCSH, PRMT1, PRR12, PRR14, PRR36, PRRG2, PRRX1, PRTG, PTCH2, PTPRO, PYGB, R3HDM4, RAB11FIP4, RAB27B, RAB6B, RABAC1, RABEP2, RAC3, RAI1, RAMP1, RANGRF, RASGRP1, RASSF2, RASSF6, RASSF7, RASSF9, RBM42, RCAN2, RCN3, REC8, RECQL4, REXO1, RFNG, RFX1, RFXANK, RGS14, RGS9, RHOBTB3, RINT1, RNF126, RNF215, ROBO4, ROMO1, RPL28, RPS15, RPS28, RPS6KL1, RPUSD1, RRAS, RSPH4A, RTKN2, RTL9, RTN2, RUMY1, RUMY2, RUMY3, RUSC2, RUSF1, RUVBL2, S1PR1, S1PR2, SAMD1, SART1, SAXO5, SBK1, SBK3, SC5D, SCAF1, SCAMP5, SCARA5, SCARF1, SCEL, SCIN, SCO2, SDC3, SDF2L1, SDR16C5, SEC14L2, SELENOM, SELPLG, SEMA3D, SEMA3F, SEMA4C, SEMA4G, SERPINF2, SESN2, SEZ6L2, SF3A2, SGCD, SGK1, SGO2, SGSM1, SH2B2, SH2D2A, SH3GL2, SHANK1, SHANK3, SHARPIN, SHFL, SHISA4, SHISAL1, SIGLEC15, SIX5, SLC16A3, SLC1A5, SLC22A3, SLC25A10, SLC25A6, SLC27A1, SLC27A5, SLC2A1, SLC2A4RG, SLC38A10, SLC39A1, SLC39A13, SLC4A3, SLC52A2, SLC67A1, SLC68A1, SLC75A1, SLC7A11, SLC7A5, SLITRK6, SLPI, SLX9, SMCO2, SMIM45, SNAP91, SNAPC2, SORBS3, SPAG4, SPC24, SPDYA, SPEG, SPINT1, SPOCK3, SPSB2, SPTB, SRCIN1, SRPX, SSC4D, ST6GAL2, STING1, STMN3, STS, STUB1, STX1A, SUSD4, SUV39H2, SYCP2, SYK, SYNGR1, SYNGR2, SYNJ1, SYNPO, SYT12, SYT17, SYTL3, TADA3, TAF5, TAGLN3, TAX1BP3, TBC1D2, TBCB, TBL3, TCIRG1, TEAD3, TEDC1, TEF, TFPI, TFPT, TFR2, TGFB1I1, TGFBR3L, TGM4, THAP4, THAP7, THBS2, THEM6, TIGD5, TIMM17A, TIMP1, TINCR, TK1, TKFC, TLE5, TMC1, TMEM132A, TMEM145, TMEM150A, TMEM156, TMEM161A, TMEM169, TMEM184A, TMEM205, TMEM222, TMEM259, TMEM269, TMEM51, TMEM52, TMEM86B, TMPRSS3, TNC, TNFAIP2, TNFSF12, TNIP1, TNK2, TNNT1, TNS1, TRABD, TRAF1, TRAF4, TRAPPC2B, TRIM58, TRMT61A, TRPM4, TSC22D4, TSHZ3, TSNARE1, TSPAN31, TSPAN8, TSPEAR, TTLL11, TWF2, TXLNB, TXNRD3, UBA7, UBE2L6, UBE2T, UBTD1, ULK1, UNC93B1, UQCC3, VPS37D, WDR54, WFDC3, WNT5A, XAB2, XDH, YIF1B, YPEL1, ZBTB3, ZC3H3, ZDHHC12, ZDHHC8, ZFAND2B, ZFP2, ZHX2, ZMIZ2, ZNF213, ZNF230, ZNF266, ZNF28, ZNF358, ZNF385A, ZNF414, ZNF446, ZNF469, ZNF524, ZNF593, ZNF653, ZNF865, ZNRD2, ZP3, ZPLD1, ZYX

Column: MOL2-9999-0-s001.xlsx-Dif_genes_KD2_vs_CTRL-Gene_Symbol; MOL2-20-2718-s005.xlsx-Dif_genes_KD2_vs_CTRL-Gene_Symbol
Genes (386): ABCA4, ACAT2, ACP7, ACSF2, ACSL5, ACTL10, ADAMTS19, ADM, ADSS1, AGR2, AGT, AK8, AKR7L, ALDOC, ALK, AMOTL2, ANGPT4, ANGPTL4, ANKZF1, APC2, APOBEC3C, ARAP2, AREG, ARHGAP28, ARMC9, ASPM, ATAD3C, ATG7, ATG9B, ATP10B, B3GNT4, B3GNT7, B3GNT9, BANP, BCORL1, BEND6, BMF, BNIP3, BNIPL, BORCS6, BSN, BTBD16, C1GALT1C1L, C1orf105, C2orf72, C7orf57, CA1, CA9, CACNA1A, CALHM2, CAMK2B, CAMK2N2, CAMSAP3, CATSPERG, CBS, CCDC106, CCDC61, CCN4, CCNG2, CD36, CD86, CDC25A, CDH1, CDK18, CEACAM1, CEACAM6, CFAP45, CHAC1, CHPF, CHST11, CIDEB, CIDEC, CLDN4, CLSTN3, CNN3, COL13A1, COL17A1, COL1A1, COL27A1, COXFA4L2, CPPED1, CPS1, CSGALNACT1, CTDSPL, CXCR4, CYBRD1, CYP3A7, DAND5, DDAH2, DDIT4, DEPP1, DLG4, DLGAP1, DMKN, DNAAF11, DNAH1, DNAL4, DNASE1, DRAXIN, DTX3, EEF1A2, EHD3, ELFN1, EN1, ENO2, ENPP3, EPOR, EPS8L2, FAAP100, FABP4, FAM174C, FAM227B, FBLIM1, FBXL8, FBXO2, FCGR2A, FCGR2C, FCGRT, FGFBP1, FGFR4, FHAD1, FSBP, FZD8, GATM, GBX2, GDF15, GIPR, GLMP, GLRX2, GNAQ, GSN, GSTO2, H2BC18, H2BC5, H4C16, HAP1, HGD, HID1, HKDC1, HLA-B, HLA-C, HOMEZ, HS6ST3, HSD17B1, HSD17B13, HSD17B14, HSD3B7, HSF4, HSH2D, HSPG2, HTR2B, ICA1, ID3, IFITM3, IFT27, IGSF8, IL1B, IL23A, INAFM1, INHA, IPCEF1, ISG15, ISG20, ITGA2B, KCNC3, KCTD11, KCTD17, KDR, KLF2, KLHL29, KLHL41, KRT15, KRT19, LAD1, LGALS3BP, LPIN3, LRP1, LRRC56, LTBP2, LY6E, MAN1C1, MAP2, MAPK8IP3, MDK, ME3, MEF2B, MELTF, MFGE8, MGMT, MILR1, MMP13, MNMIP1, MOB3A, MPZL2, MRAS, MROH8, MSMP, MUC1, MUC5B, MYH15, MYO1F, MYOM1, NDRG1, NKAIN1, NLGN2, NME3, NMNAT3, NOS3, NOSTRIN, NPIPB2, NR1D1, NT5E, NTS, NUDT18, OASL, ODAD3, OLFM2, OR2T8, PACSIN1, PAGE1, PAK6, PAM16, PBX3, PBX4, PCDH15, PCDHB2, PCED1A, PCOLCE, PCSK4, PECAM1, PER1, PFKFB3, PFKFB4, PGCKA1, PIK3IP1, PKDCC, PKIG, PLCD1, PLCG2, PLD3, PLEKHH1, PLIN4, PLIN5, PMEL, PNMA2, POLD4, PPARA, PPARGC1A, PPFIA4, PPM1K, PPP1R1B, PPP1R3B, PRAF2, PRDM1, PRKCE, PRPH, PSD4, PSG9, PSORS1C1, PTBP2, PTCH1, PTK6, PTPN6, RAB11FIP4, RAB6B, RASGRP1, RASSF2, RASSF6, REEP6, RGS14, RGS2, RGS9, RHOBTB3, RND1, RNF148, RNF215, ROBO4, ROMO1, RTN2, RTN4RL2, RUMY3, RYR2, S1PR1, S1PR2, SAXO5, SBK1, SCAMP5, SCARF1, SDC3, SEC14L2, SELENOM, SELPLG, SEMA3D, SEMA3F, SEMA4G, SEPTIN4, SERINC2, SERPINA1, SEZ6L2, SGK1, SGSM1, SGSM3, SHANK1, SHANK3, SHISA4, SIGLEC15, SIRT4, SIX3, SIX5, SLC12A8, SLC16A4, SLC2A1, SLC39A1, SLC67A1, SLITRK6, SMIM45, SNAP91, SP5, SPACA9, SPAG4, SPARC, SPEG, SPOCK2, SPON1, SPTB, SRPX, ST6GALNAC2, STMN3, STON1, SYNPO, SYT17, TAF5, TAGLN3, TBC1D2, TBX6, TCAF2, TCN1, TEP1, TFPI, TFPT, TGFB1I1, TGFBR3L, THBS2, TIMM17A, TMEM102, TMEM178A, TMEM269, TMEM51, TMEM86A, TMEM86B, TMEM92, TNFSF13B, TNFSF4, TNNT1, TNS1, TRAF1, TRIM21, TRPM8, TSC22D4, TSNARE1, TTLL3, TTN, TUBA1A, TXLNB, UBA7, UBE2L6, UBE2T, UBTD1, UCP3, UNC80, UNC93B1, VGLL3, VPS37D, WDR54, WFDC3, XDH, YPEL1, ZC4H2, ZDHHC8, ZMIZ2, ZNF446, ZNF467, ZNF653, ZNF703, ZNF775, ZNF865

Column: MOL2-9999-0-s001.xlsx-Dif_genes_285_Intersections-Gene_Symbol; MOL2-20-2718-s005.xlsx-Dif_genes_285_Intersections-Gene_Symbol
Genes (220): ACAT2, ADM, ALK, ANGPTL4, ARAP2, ARHGAP28, ARMC9, ASPM, ATG7, B3GNT4, B3GNT7, B3GNT9, BNIP3, BORCS6, BSN, BTBD16, C1GALT1C1L, CA9, CAMK2B, CAMSAP3, CBS, CCDC106, CCDC61, CCNG2, CD86, CDH1, CDK18, CFAP45, CHAC1, CHPF, CHST11, CIDEC, CLDN4, COL13A1, COL1A1, COL27A1, COXFA4L2, CPPED1, CSGALNACT1, DDAH2, DDIT4, DEPP1, DLG4, DNAH1, DRAXIN, DTX3, EEF1A2, ELFN1, ENO2, ENPP3, EPOR, EPS8L2, FAAP100, FABP4, FAM174C, FBLIM1, FBXO2, FCGR2A, FCGR2C, FCGRT, FGFBP1, FGFR4, FZD8, GDF15, GIPR, GLMP, GLRX2, GSTO2, HAP1, HID1, HLA-C, HSD17B13, HSD3B7, HSF4, HSH2D, HSPG2, HTR2B, ID3, IFITM3, IFT27, IL1B, INAFM1, IPCEF1, ISG20, ITGA2B, KCNC3, KCTD11, KCTD17, KDR, KLF2, KLHL41, KRT15, KRT19, LPIN3, LRP1, LY6E, MAPK8IP3, MDK, MEF2B, MFGE8, MGMT, MILR1, MMP13, MNMIP1, MOB3A, MROH8, MSMP, MUC1, MYH15, NDRG1, NKAIN1, NLGN2, NME3, NPIPB2, NR1D1, NTS, NUDT18, OLFM2, OR2T8, PACSIN1, PAGE1, PCDH15, PCDHB2, PCOLCE, PCSK4, PECAM1, PER1, PFKFB3, PFKFB4, PKDCC, PKIG, PLCD1, PLD3, PLIN4, PMEL, POLD4, PPFIA4, PPP1R1B, PRDM1, PRKCE, RAB11FIP4, RAB6B, RASGRP1, RASSF2, RASSF6, RGS14, RGS9, RHOBTB3, RNF215, ROBO4, ROMO1, RTN2, RUMY3, S1PR1, S1PR2, SAXO5, SBK1, SCAMP5, SCARF1, SDC3, SEC14L2, SELENOM, SELPLG, SEMA3D, SEMA3F, SEMA4G, SEZ6L2, SGK1, SGSM1, SHANK1, SHANK3, SHISA4, SIGLEC15, SIX5, SLC2A1, SLC39A1, SLC67A1, SLITRK6, SMIM45, SNAP91, SPAG4, SPEG, SPTB, SRPX, STMN3, SYNPO, SYT17, TAF5, TAGLN3, TBC1D2, TFPI, TFPT, TGFB1I1, TGFBR3L, THBS2, TIMM17A, TMEM269, TMEM51, TMEM86B, TNNT1, TNS1, TRAF1, TSC22D4, TSNARE1, TXLNB, UBA7, UBE2L6, UBE2T, UBTD1, UNC93B1, VPS37D, WDR54, WFDC3, XDH, YPEL1, ZDHHC8, ZMIZ2, ZNF446, ZNF653, ZNF865
